Gene lists read by software from the paper's tables and supplementary files (Rummagene). Names were converted to human gene symbols, whatever the organism studied; row order is not kept.

Genes (5): CYP11A1, CYP17A1, CYP19A1, HSD17B3, HSD3B1
Column: ijms-26-09507.nxml-Table_2-BPB; ijms-26-09507.nxml-Table_2-Unnamed_2

Paper: PMC12525246
